Paper: PMC5736603 (part 2 of 3)
Gene lists read by software from the paper's tables and supplementary files (Rummagene). Names were converted to human gene symbols, whatever the organism studied; row order is not kept.

Column: 41467_2017_2181_MOESM4_ESM.xlsx-tumor_MoreSig_GF-PRAD
Caption: understand how coordinated gene expression is rewired from normal to tumor tissues. Supplementary Data **1**  Supplementary Data 1
Genes (443): A2M, AAGAB, AARSD1, ABCB6, ACRBP, ACSM5, ACVRL1, ADA2, ADAMTS12, ADCY3, ADH1B, ADIRF, ADPRH, ADPRM, ADRB2, ADSL, AK1, AKR7A2, ALG3, ALG8, ALPL, ANAPC5, ANKRD29, ANO4, ANOS1, ANP32A, APBA2, APOM, ARFIP2, ARHGAP17, ARHGAP24, ARL4C, ASB2, ATF4, ATG7, ATP10A, ATP5MF, BMAL1, BMPER, BTG1, BTLA, BUD13, C10orf105, C10orf88, C1QTNF3, C6orf62, C7, CACYBP, CASP2, CAVIN2, CBFA2T2, CCDC3, CCDC69, CCDC93, CCL3, CCL3L1, CCNH, CCT3, CD36, CD8A, CDH13, CDHR1, CELF2, CERCAM, CFP, CHCHD7, CHRDL1, CHST14, CKAP4, CLEC9A, CMKLR2, CMSS1, COL4A3, COQ3, COQ5, COQ9, COXFA4, CPSF4, CPZ, CRELD2, CSNK2A2, CTNNBL1, CTSG, CUBN, CWF19L1, CXCL12, CXCR2, DBI, DCANP1, DCBLD1, DCXR, DENR, DEPDC1, DHODH, DHRS4L2, DLX5, DNAJC7, DNASE1L3, DORIP1, DPF3, DPYS, E2F7, EDNRA, EEF2, EEF2KMT, EFEMP2, EFTUD2, EGFL6, EIF1, EIF2B3, EIF4A3, ELAC2, ELMO1, ENPP6, EOLA1, EOMES, ERAL1, ERMN, FAM107A, FAM124A, FAM162A, FARS2, FBLN5, FGFBP2, FKBP9, FLT3, FN1, FNTB, FRG1, FRMD4A, FSTL4, FZD1, FZD4, GALNS, GAPT, GATA2, GFRA2, GGTA1, GIT2, GJA5, GJD3, GOT2, GPC3, GPN1, GRAP2, GRHPR, GSDME, GSTO1, GTF2IRD2B, GTF3C6, GYPE, H2AC11, H2AC15, H2BC26, H3-3A, HAUS4, HAX1, HDAC8, HDC, HECW1, HHIP, HINT1, HOPX, HOXA11, HOXA6, HOXD1, HRC, HSCB, HSD17B6, HSP90AB1, HSPB6, HYPK, IGIP, IKZF1, IL18RAP, ILF2, INMT, IRF8, ITGB5, ITPKB, JAM2, JPH4, KANK4, KCNE1, KCNJ10, KCNN2, KIAA1217, KIF26B, KLRB1, KNTC1, KRT5, LBH, LCMT2, LDHB, LMNB1, LMO2, LMO3, LRRC15, LSM12, LYVE1, MAL, MARVELD1, MCAT, MCM4, MDH1, MED30, MED8, METTL23, MEX3A, MICOS10, MOCS1, MPDU1, MRPL39, MRPL48, MRPS18A, MRPS18C, MRPS27, MSRA, MXRA5, NACA2, NCOA5, NDUFAF2, NDUFAF5, NDUFC2, NGFR, NHP2, NLRP12, NOL10, NONO, NOTCH3, NPR1, NREP, NSFL1C, NSMCE2, NTRK1, NUAK1, NUDC, NUDT6, NUGGC, NUP88, OR13A1, OR51E1, OXA1L, P2RY14, P3H1, PABPC1, PABPC4, PALD1, PALMD, PCBP2, PCDH7, PCDHA4, PCDHA7, PCDHGA7, PCDHGA8, PCDHGB4, PCDHGC5, PCSK1, PDCD2, PDGFC, PDHA1, PDPN, PELO, PES1, PGM5, PHB1, PHF24, PHOSPHO1, PIGU, PIM2, PLA2G4C, PLA2G7, PLPP1, PLPP4, PODNL1, POLD2, POLR1E, POPDC2, PPP1R7, PRDX6, PREX1, PRKCB, PRKCH, PRPF19, PTGDR, PTK7, PTRHD1, PXDN, PXDNL, PYGM, RAB37, RABGGTB, RASL11A, RBM3, RBM4B, RCL1, RELN, RHOJ, RIMBP3, RIMBP3C, RNF114, RNF146, RPA3, RPL21, RPL36AL, RPP25L, RPS26, RRS1, RTCB, RUNX1, RUNX2, RWDD1, SACK1D, SAE1, SCN4A, SDF2L1, SETDB2, SGIP1, SHC1, SHISA3, SIL1, SLC1A2, SLC25A3, SLC35B1, SLC35E2B, SLC44A5, SLC4A5, SLC6A6, SLCO2A1, SMAP2, SMIM26, SND1, SNN, SNRNP25, SNX22, SPECC1, SPOCK1, SRL, SRP68, SS18L2, SSR2, ST6GAL2, ST6GALNAC3, ST8SIA2, STARD8, STC2, STEAP4, STK16, STOM, STX5, SYNE3, TAMM41, TBX21, TCHP, TEAD4, TESPA1, THADA, THAP4, THG1L, TIMM13, TIMMDC1, TLL1, TMEM11, TMEM131L, TMEM18, TMEM200B, TMEM243, TMEM26, TMEM45A, TMX2, TNFSF4, TNXB, TPM4, TRIM13, TRIM39, TRIM58, TRIM59, TRIT1, TSPAN11, TSPAN33, TSPAN9, TSR2, TTYH2, TWIST1, TXK, UIMC1, UNC5B, UTS2B, VCP, VGLL4, VIPR2, VSNL1, WDR37, WDR70, WNT5A, XKR5, XPNPEP2, YBX1, YKT6, YRDC, YWHAE, ZCCHC12, ZFP28, ZFP82, ZNF100, ZNF155, ZNF174, ZNF208, ZNF233, ZNF257, ZNF285, ZNF30, ZNF319, ZNF350, ZNF354A, ZNF382, ZNF385D, ZNF469, ZNF519, ZNF544, ZNF546, ZNF547, ZNF548, ZNF577, ZNF583, ZNF610, ZNF649, ZNF671, ZNF682, ZNF732, ZNF738, ZNF747, ZNF761, ZNF765, ZNF793, ZNF8, ZNF813, ZNF831, ZNF835, ZNF878, ZNF883, ZNF90, ZP3

Column: 41467_2017_2181_MOESM4_ESM.xlsx-normal_MoreSig_GF-BRCA
Caption: understand how coordinated gene expression is rewired from normal to tumor tissues. Supplementary Data **1**  Supplementary Data 1
Genes (389): ABCB1, ABITRAM, ACTR8, ACVR2A, ADAR, ADAT2, ADSL, AGAP4, AGO1, AGPAT1, AIRIM, AKR7A2, ALDH8A1, ALOX12, ALPK1, AP3M2, APH1A, APOL1, ARAF, ARL3, ARL4A, ASF1A, BABAM2, BACH2, BASP1, BCDIN3D, BDH2, BECN1, BEND7, BGLAP, BGN, BOD1, BORA, C12orf76, C14orf93, C17orf75, C18orf21, C1orf56, C4orf36, C8orf58, CACYBP, CASP2, CBX5, CCDC117, CCDC191, CCDC30, CCDC77, CCDC93, CCNG2, CCT4, CD160, CD209, CDK13, CDK4, CDRT4, CEACAM21, CENPV, CEP78, CFAP20, CFAP36, CFAP68, CFAP70, CHD7, CHRNE, CIAO1, CIRBP, CISD1, CKS1B, CLEC2D, CLEC4F, CLNS1A, CLYBL, CMTM1, CMTM8, CMTR2, CNBD2, COPZ1, COX19, COX6C, CRADD, CRAMP1, CRCP, CRNKL1, CSF1R, CUTA, CUZD1, CYB5D1, CYB5R2, CYP2R1, DCAF7, DCLRE1A, DCLRE1C, DENND11, DEPDC4, DGUOK, DLGAP2, DNAH12, DNAH7, DNASE1, DNER, DPF2, DROSHA, DUT, DYNLT2, ECI2, EIF1AD, EIF3B, EIF3I, EMD, EML6, ETHE1, EXOSC8, FAHD2B, FAM117A, FAM131C, FAM217B, FCN1, FHIT, FIGNL1, FIRRM, FLAD1, FNBP1L, FOXI2, GALT, GAPDH, GAPT, GBP3, GCSAM, GEMIN8, GEN1, GFRA3, GLE1, GLRX3, GNAS, GNRH1, GOLGA6L9, GOLPH3L, GORAB, GPR174, GPRASP1, GPX7, GSTM4, GUCY1A1, GZMB, HDC, HEMK2, HESX1, HMG20A, HMGB2, HMGCL, HMGN2, HOXA4, HOXA5, HOXA9, HSCB, HSFX2, HYLS1, ICAM4, IGBP1, IL2RA, ING4, INTS6L, IRF2, IST1, JRK, JRKL, KARS1, KHDC1, KHDC4, KLHL11, KLHL12, KLRC1, LARP4B, LCMT1, LDAF1, LEAP2, LILRA2, LRATD2, LRIG3, LRIT3, LRRC4, LSM11, LSM2, LTAP1, LTBP1, LUC7L3, LY6K, LYRM2, MAGOH, MALSU1, MAP3K1, MBLAC2, MDH2, MDP1, MED28, METTL23, METTL27, MEX3B, MFAP2, MFGE8, MRPL15, MRPL37, MRPL45, MRPL48, MRPL9, MRPS2, MRPS27, MRPS9, MYG1, NCKAP5, NEB, NFATC2IP, NGDN, NKIRAS2, NLRP12, NOL7, NONO, NPIPB5, NR6A1, NSMCE1, NSMCE2, NSUN3, NT5C3B, NT5DC2, NUDT6, NUP50, NXN, OARD1, PA2G4, PALB2, PARP2, PARP8, PARS2, PCDHGA7, PCGF1, PCGF3, PCID2, PCOLCE, PDCD2, PDE9A, PHAF1, PIGC, PIK3R1, PLCXD2, PLK2, POLR1B, POT1, PPIA, PPIE, PPIH, PROSER1, PRPSAP1, PTGIR, PTPN18, PXMP2, RASGRP4, RBBP4, RBMX2, RETREG2, RIC3, RIMS4, RIN2, RMI1, RNF113A, RNF32, RNF5, RNPS1, RPA2, RPF2, RPLP2, RPP25L, RPRD1B, RPUSD3, RSRP1, RWDD3, SCCPDH, SCN1B, SDAD1, SERTAD4, SETD1B, SF3A2, SF3A3, SF3B6, SFXN4, SLC11A2, SLC13A4, SLC25A25, SLC25A26, SLC25A27, SLC25A38, SLC25A5, SLX4IP, SMAGP, SMARCD2, SMC3, SMDT1, SMG8, SMIM11, SMIM26, SNRPA, SNRPF, SNU13, SNX30, SPATA24, SPDL1, SPDYA, SPEF2, SPG21, SPIN4, SPOCD1, SPPL3, SRP68, SSBP3, STN1, SYS1, TAF4, TAF7L, TARDBP, TBC1D3C, TBCC, TBL1X, TERF2, THAP10, THAP11, THNSL1, TIFA, TIMM10B, TIMM21, TM2D3, TMCO6, TMEM170A, TMEM183A, TMEM203, TNFRSF10C, TNFSF15, TOMM7, TRIM38, TRIM4, TRIM59, TRIM68, TRMO, TTC4, TUBA4A, TUBB2B, TUBD1, TUBG1, UBE2E3, UBE2I, UBE2Q1, UBQLNL, UNC119B, UNG, UQCC6, USP1, USP28, USP44, USP46, UTP25, VAMP1, VMA22, WDR37, WDR75, WDR77, WDR89, WNK3, WNT7B, XTBD1, ZC3H8, ZC3HAV1L, ZCCHC18, ZCCHC3, ZCCHC7, ZDHHC4, ZFP64, ZMYM4, ZNF124, ZNF208, ZNF22, ZNF286A, ZNF473, ZNF485, ZNF492, ZNF507, ZNF623, ZNF711, ZNF778, ZNF90, ZNHIT3, ZZZ3

Column: 41467_2017_2181_MOESM4_ESM.xlsx-normal_MoreSig_GF-COAD
Caption: understand how coordinated gene expression is rewired from normal to tumor tissues. Supplementary Data **1**  Supplementary Data 1
Genes (424): AAGAB, ABCC1, ACKR4, ACTA1, ACTR3, ADGRL1, ADRB1, AFAP1, AFAP1L2, AGA, AHDC1, AIF1L, AKR1B1, ALDH4A1, ALDH8A1, ALG8, ALKBH2, ALKBH3, ALKBH4, ANKDD1A, ANKIB1, ANXA2R, AP3M2, APOC1, APOE, APOL3, APOL4, ARHGAP29, ARL14EP, ASPSCR1, ASS1, ATG4C, ATIC, ATP5MF, ATP8A2, ATPAF2, ATRAID, ATXN7L3B, B4GALNT4, BABAM1, BACC1, BANK1, BBS2, BCDIN3D, BEX2, BEX5, BMP4, BOD1, BST2, BTN3A3, C12orf57, C12orf60, C18orf54, C1orf162, C5orf15, C6orf52, CACNA1G, CALHM6, CAMSAP1, CAMSAP2, CAPS2, CAPZB, CBARP, CCDC110, CCDC15, CCL15, CD274, CD37, CD63, CD83, CD8B, CD99, CDC26, CDKN2A, CEP20, CEP44, CFAP210, CFAP69, CHAC1, CHL1, CHMP6, CHTF8, CNPY3, COA5, COL5A2, COMMD9, CORO2B, COX7A2, CSTF1, CTTNBP2, CUL4B, CX3CR1, CXCL10, CYB5B, CYCS, CYP46A1, DAD1, DBI, DCAKD, DDX49, DENND2C, DET1, DGUOK, DHX40, DIRAS1, DMKN, DNAJC19, DOCK4, DPH6, DPY30, DPYD, DRAM1, EBI3, ECH1, ECHDC1, ECSCR, EEF1AKMT3, EFHC1, ELAC2, ELP3, ELP5, ELP6, ENKUR, ENSA, EOLA1, EPSTI1, ERC1, ETFBKMT, ETNK2, ETV5, EVI5L, F10, FAAP24, FAM111B, FAM24B, FBXL13, FDPS, FHL5, FIGNL1, FKBP2, FLOT2, FNDC11, FOCAD, GABRB3, GALNT11, GBP1, GBP4, GCK, GLA, GLRX, GMPPA, GON7, GPC1, GPN1, GPR158, GPR19, GPX3, GSKIP, GTF2A2, GTF2E1, GZMA, H2AC18, H4C11, HACL1, HDAC1, HDAC3, HDAC8, HHEX, HNMT, HOXA5, HOXD11, HOXD9, HSD17B10, HSPA1L, HSPD1, HTRA2, ID3, IDO1, IFI44, IFT57, IL12A, IL17D, IL18, IL36R, INCA1, INKA1, INTS6, INTS7, IPO13, IQCH, ISG20, ISL2, JMJD4, KANSL2, KCNK1, KIAA0040, KLHDC3, KLHDC9, KLHL24, KLHL28, KLRC3, KRT7, KTI12, L3MBTL3, LAGE3, LAP3, LDLRAD2, LEF1, LIN7B, LIPT1, LMO2, LOXL2, LRG1, LRRC8A, LRRTM2, LY6K, LYRM7, LZTFL1, M6PR, MANEA, MAPKAPK3, MCM3, MED20, MED30, METTL9, MFAP3L, MGMT, MID1, MMADHC, MORN1, MOSPD1, MR1, MRM3, MRPL44, MRPS18B, MRPS22, MRPS6, MT3, MYCBP, MYCN, NABP2, NAGK, NARF, NDC1, NDRG2, NDUFA7, NDUFB4, NDUFV2, NGDN, NIPSNAP3A, NKAPD1, NOAZFP, NT5C3A, NUDCD2, OSBPL9, OSGEPL1, P3H2, PAICS, PAIP2B, PAPOLG, PAQR4, PCDHB3, PCDHB8, PCDHGA1, PCDHGA11, PCDHGB3, PCMTD1, PDAP1, PDCD1LG2, PDCD2, PDCL, PDRG1, PDZD11, PGAM1, PHF11, PIGP, PIK3IP1, PLP2, PMVK, POLR2F, PPIE, PPP1R3G, PPP1R8, PRCP, PRG4, PRKCQ, PSEN2, PSMB1, PSMD10, PSMD13, PSMD2, PTGFRN, PTP4A2, PYM1, QPCT, RAB2A, RAB32, RAD18, RAMP2, RAP2C, RASL11A, RBBP8, RBL2, RBM45, RBM48, RBM8A, RBMS3, RBP1, RCBTB2, RDH16, RHOA, RNF2, RNF212, RPS26, RPTOR, RPUSD2, RPUSD3, RSBN1, RSPO3, RUVBL1, RXRB, S100A16, S100A6, SAMTOR, SAV1, SCLT1, SCUBE2, SDHAF4, SEC11A, SERPINB6, SF3B6, SGO1, SIKE1, SIM2, SKAP1, SLC14A1, SLC22A15, SLC25A48, SLC30A2, SLC31A1, SLC7A6OS, SLC9B1, SMG8, SMOX, SNAI2, SNAP47, SNF8, SNRNP48, SNX10, SPATA7, SRSF9, STARD13, STAT1, STEAP1, STX12, STYXL1, SUV39H1, SWI5, TAFA2, TARS1, TATDN3, TCEAL9, TFB2M, THAP1, THOC7, TIMM10, TLCD3A, TMED1, TMEM14B, TMEM182, TMEM186, TMEM218, TMEM230, TMEM242, TMEM243, TMEM68, TMSB15A, TNFSF11, TNXB, TP53RK, TPCN2, TPI1, TPK1, TPSAB1, TRIM68, TRIT1, TRMT61B, TRPV4, TSPAN17, TTC39C, TTC5, TTPAL, TXNDC17, UBE2D2, UNC119B, USP18, UTP23, WDR11, WDR54, WDR74, WDR89, WIZ, WNT5B, ZBED8L, ZC3H10, ZCCHC4, ZHX3, ZIK1, ZKSCAN4, ZMAT3, ZMYND15, ZNF14, ZNF222, ZNF229, ZNF280C, ZNF420, ZNF449, ZNF473, ZNF576, ZNF578, ZNF689, ZNF699, ZNF830, ZSCAN5A

Column: 41467_2017_2181_MOESM4_ESM.xlsx-normal_MoreSig_GF-HNSC
Caption: understand how coordinated gene expression is rewired from normal to tumor tissues. Supplementary Data **1**  Supplementary Data 1
Genes (403): ABHD17A, ACAA1, ACKR3, ACTR10, ADD2, ADSL, AFF3, AJUBA, ALDH2, ALKBH2, ALOX5, ANAPC5, APLNR, APOM, AQP9, ARSK, ATOX1, ATP23, ATP5MF, ATP5MG, ATP6V0B, ATP6V0D1, ATP6V1E1, ATP6V1H, ATXN10, AUP1, AXIN2, BACC1, BCL7C, BLCAP, BNIP1, BTBD6, BUD31, C15orf40, C15orf61, C1S, C1orf122, C2CD4A, C2orf76, CALHM2, CALM3, CCDC126, CCDC152, CCDC66, CCDC73, CCNQ, CD247, CDK4, CDKN2C, CFDP1, CH25H, CHCHD1, CHMP2A, CLYBL, CMSS1, COA1, COA4, COMMD1, COMMD3, COMMD5, COMT, COPE, COPS3, COPS7A, COQ3, CPSF4, CR1, CSNK2B, CTC1, CTDNEP1, CWF19L1, CWF19L2, CYB5R1, CYB5R5, CYP19A1, DAD1, DBT, DCXR, DDTL, DHRS4, DHRS4L2, DIABLO, DISP1, DMAC2, DMAC2L, DMRT3, DNAAF10, DNAJA3, DNAJC8, DPY19L3, DPY30, DRG1, DRG2, DTX1, DUT, DYNC1LI2, ECHDC2, EDF1, EGLN3, EHHADH, EIF2B5, ELMO1, ELOF1, EMC7, EML5, EPAS1, EPC1, ESR1, EXOC3, EXOSC1, EXOSC5, FAF1, FAM234B, FAM3A, FAM89B, FDX1, FOXF2, FOXRED1, GALNT13, GCAT, GEMIN2, GET3, GLA, GLDN, GNAO1, GNPNAT1, GPALPP1, GPR171, GRK6, GRM2, GSK3A, GSTO2, GTPBP6, GUCA1B, H2AJ, HACD4, HDHD5, HIGD1A, HLCS, HMBS, HMGN2, HNMT, HOXA1, HPF1, HRH2, HSD17B8, HYPK, ICE2, IDH3G, IL2RG, IMP4, IMPA2, IMPACT, INO80E, ITK, JOSD2, KRT222, LAGE3, LAMTOR1, LAMTOR2, LAMTOR5, LANCL1, LDHA, LGMN, LSM1, LSM4, LSM6, MACROD1, MACROH2A2, MARF1, MCFD2, MCRS1, MCTP1, MCTS1, MEA1, METTL18, METTL22, MGAT5B, MINAR1, MIX23, MLF2, MLST8, MMAB, MMACHC, MPLKIP, MPV17, MRM3, MRPL15, MRPL17, MRPL2, MRPL22, MRPL27, MRPL28, MRPL46, MRPL52, MRPL54, MRPL55, MRPL9, MRPS16, MRPS21, MRPS26, MRPS30, MRPS34, MRPS9, MSS51, MTHFD2L, MYCN, MYL12A, MYL5, MYO7B, NACA, NAP1L2, NCAPH2, NDUFAF7, NEDD8, NELFE, NFE2, NGDN, NIT2, NME1-NME2, NMT1, NT5E, NT5M, NTAQ1, NTMT1, NUBP2, NUDCD2, NUDT12, NUP88, NUTF2, NXT1, OARD1, OBI1, OLFM1, OSBP, OSER1, P2RY10, PABPC4L, PAM16, PAX8, PAXX, PCDHB10, PCDHB14, PCDHGA12, PCDHGC3, PCMT1, PDCD1LG2, PEMT, PFDN1, PGF, PHF24, PHOSPHO1, PIGY, PKM, PLCG1, PLEKHJ1, PLGRKT, PLPBP, POLR2G, POP4, POP5, POP7, PPIE, PPM1J, PPP1CC, PPP1R35, PPP5C, PQBP1, PREB, PRPF31, PSMB1, PSMB4, PSMC4, PSMD6, PSMD9, PSTK, PTGDR, PTPN7, PXMP2, RAB13, RAB7A, RAC3, RAD51C, RALY, RBBP7, RBL2, RBM15B, RBM43, RFC1, RIC3, RIDA, RIPOR3, RNF128, RNF181, RNF25, RPA2, RPL26L1, RPP21, RPUSD2, RPUSD4, RSBN1, S100PBP, SALL2, SAR1A, SARS2, SCO1, SDF2, SDHAF1, SEC13, SEC61B, SEC61G, SGTA, SHB, SHROOM2, SKIC8, SLC25A19, SLC2A4RG, SLC35B1, SLC35G1, SLC47A2, SMIM10L2A, SMIM29, SNF8, SNRPC, SP2, SPRYD4, SSNA1, SSU72, SUMO1, SUPV3L1, SURF4, SWI5, SYNGR2, TACO1, TAGAP, TCF12, TDRD6, TGFBI, THAP1, THAP10, THOC7, TIGD1, TIMM10, TIMM21, TIMM22, TIMM50, TIMM8B, TLL1, TMA16, TMEM150C, TMEM160, TMEM200A, TMEM208, TMEM222, TMEM52B, TMIGD2, TNFAIP2, TPT1, TRAPPC1, TRDMT1, TRIM25, TRIM59, TRPV6, TRUB2, TSLIG1, TSTD1, TTC23, TTC9C, TTF1, TTI2, TXNIP, UBL4A, UBXN2B, UCKL1, UQCRC1, UQCRH, USP48, VAMP4, VCAM1, VPS11, VPS28, VPS36, VPS45, WASHC3, WDCP, WDR70, WDR83OS, YBX1, YIF1A, YIF1B, YJU2, ZC3HC1, ZCCHC4, ZFAND2A, ZFP69B, ZMAT3, ZNF232, ZNF593, ZNF622, ZNF791, ZNG1F, ZNHIT1, ZNRD2

Column: 41467_2017_2181_MOESM4_ESM.xlsx-normal_MoreSig_GF-KICH
Caption: understand how coordinated gene expression is rewired from normal to tumor tissues. Supplementary Data **1**  Supplementary Data 1
Genes (398): ABI1, ABRAXAS2, ABT1, ACAT2, ACCS, ACE2, ACP1, ADM, AHSA1, AIMP2, ALDH1A1, ALKBH2, ALKBH8, AP3M2, APPL1, ARFIP2, ARL16, ARL2, ARL2BP, ARMCX1, ARPC5, ASTE1, ATG12, ATG3, ATG4A, ATG7, ATP5F1A, ATP5F1B, ATP5MC2, ATP6V0B, ATP6V1E1, ATP6V1H, AUNIP, B9D1, B9D2, BACC1, BANK1, BCAP29, BEX2, BGLAP, BID, BIN3, BLVRA, BNIP3, BPGM, BRMS1L, BSND, BUD13, C14orf119, C15orf40, C19orf33, C1QB, C1orf210, CA2, CCDC106, CCDC112, CCDC167, CCDC66, CCDC90B, CDC26, CDC42, CDHR5, CDKN1B, CENPC, CENPV, CFAP36, CHMP4A, CIAPIN1, CIRSR, CLEC18A, CLEC18B, COA1, COIL, COMMD3, COMMD5, COMMD7, COP1, COPS7A, COPZ2, COX7A2L, CREBRF, CTSL, CTU2, CUBN, CUL4B, CUTA, CXXC5, CZIB, DAZAP2, DBR1, DDOST, DEDD, DNTTIP1, DSTN, DUSP11, DUSP12, DUT, DYNLT1, EBNA1BP2, EFCAB10, EFNB3, EIF1AD, ELOB, ELP2, ENPP6, ERAL1, ERGIC2, ERH, ETFRF1, FAHD2A, FAM162A, FAM20B, FAM217B, FAM220A, FBXO30, FBXO38, FBXO5, FCER1G, FCGR1A, FCGR3A, FKBP1B, FKBP2, FNTA, FRS2, FXYD2, GABARAP, GEMIN7, GNG10, GOLPH3L, GPAM, GPRC5C, GPX1, GRB14, GSTT2, GTF2E2, GTF2F2, GUK1, GYG1, H1-10, H1-4, HEPACAM2, HHEX, HIKESHI, HILPDA, HMGCS2, HMGN1, HSF2, ID2, IFI27, IFT25, IFT43, IFT52, IFT88, IGF2BP1, IGFBP7, IKZF2, IL13RA1, IL15, IL6ST, ILK, ILKAP, IMMP2L, INO80C, IRF2, ITM2A, KIAA1143, KLHL41, KLHL9, KYAT3, LAMTOR3, LDAF1, LGALS3, LIN37, LRRC34, LRRC42, LRRC70, LSM2, LSM6, LYPLAL1, LYSMD2, MAGED2, MAGIX, MAPKAPK3, MARK1, MCRIP1, MED10, MED7, MFF, MICOS13, MICU2, MIER3, MITD1, MMAB, MN1, MPG, MPHOSPH10, MPI, MRPL28, MRPL53, MRPL9, MRPS35, MYCBP, NAA10, NAA16, NDUFA5, NDUFB3, NECAP2, NGDN, NME3, NME5, NME7, NSMCE1, NSMCE4A, NT5C3B, NUCB2, NUDCD1, NUDT13, NUP35, NUP54, NXT1, OBI1, OIT3, OSCP1, OSGEP, OSTF1, PABIR1, PAIP2, PEX19, PEX7, PFDN4, PGAP1, PGK1, PHF5A, PHKG1, PHPT1, PIR, PLEKHA8, PLSCR2, PMS1, PNPLA4, POLD2, POLE4, POLR2I, PPP3CC, PPP4C, PPP5C, PPT2, PQBP1, PRKRA, PRP4K, PRR13, PRR15L, PSMA1, PSMA5, PSMB2, PSMB8, PSMC1, PSMD13, PSME2, PSMG3, PSMG4, PTBP2, PTGES3, PTPN2, PTTG2, PWP1, PWWP2A, R3HCC1L, RABEPK, RABIF, RALY, RAN, RBBP7, RBM44, RBMX, REXO2, RFK, RNASEH2C, RNF41, RNFT1, RPA3, RPAIN, RPL22L1, RPL8, RPUSD2, RRAS, RWDD4, S100PBP, SDHD, SEC11C, SELENOS, SELENOW, SENP7, SERPINB6, SH3BGR, SH3BGRL, SKIC8, SLC13A3, SLC23A1, SLC25A12, SLC25A17, SLC25A5, SLC27A5, SLC2A5, SLC5A10, SLU7, SMAD5, SMCO4, SMIM19, SMIM29, SNRNP40, SNRNP48, SP3, SRP19, SSR1, SSR4, STX18, STX5, SZRD1, TAF12, TBC1D10A, TBCC, TBCE, TCEAL7, TCEANC2, TCP11L2, TEN1, TFPT, TGFA, THEM4, THNSL2, THUMPD2, TIMM29, TIMM44, TLCD1, TMEM101, TMEM141, TMEM222, TMEM50B, TMEM70, TMEM9, TMSB15B, TOM1L1, TOR3A, TPD52L2, TPI1, TRIAP1, TSPO, TSTD1, TXN2, TXNDC12, TYW3, UBA2, UBE2Q2, UGT2B7, UQCC1, UQCC4, UQCRC2, UQCRFS1, UTP11, UTP23, UXT, VAMP5, VBP1, VCF1, WARS2, WDR13, WDR45, WDR54, WDR70, WNT5B, XPOT, YAF2, YBX1, YOD1, YWHAE, ZBED11, ZBTB6, ZCCHC17, ZFP1, ZKSCAN3, ZKSCAN8, ZMYND12, ZNF114, ZNF25, ZNF284, ZNF296, ZNF35, ZNF487, ZNF534, ZNF555, ZNF669, ZNF792, ZNF823, ZNRD2, ZP3, ZSWIM3, ZZZ3

Column: 41467_2017_2181_MOESM4_ESM.xlsx-normal_MoreSig_GF-KIRC
Caption: understand how coordinated gene expression is rewired from normal to tumor tissues. Supplementary Data **1**  Supplementary Data 1
Genes (411): A1BG, AARD, ABCD4, ACP1, AIMP2, AKR1A1, ALDH1A1, ANAPC5, ANKRD55, AP2S1, APOC2, APOE, AQP9, ARL2, ASGR1, ASS1, ATAD3C, ATF5, ATP5MC2, ATP6AP2, ATP6V0D1, B3GNT4, B3GNT8, BACC1, BARX2, BCKDK, BCS1L, BEX2, BGLAP, BIVM, BLOC1S4, BLVRA, BOLA2, BRK1, C10orf62, C10orf95, C19orf12, C1QTNF12, C1orf174, C1orf210, C3orf62, C5, C8G, CA2, CA4, CAMTA1, CAPZB, CARHSP1, CATIP, CBLL1, CBY1, CCDC107, CCDC125, CCDC159, CCDC28A, CCDC66, CCL4, CCNB1IP1, CD300E, CD63, CD83, CDC20B, CDH23, CDK20, CENPV, CERS1, CES3, CFAP58, CHCHD3, CHST13, CIAPIN1, CKMT2, CMC1, CMC4, CNKSR1, CNPPD1, CNPY2, COMMD5, COPS7B, COPS9, COPZ2, COTL1, COX19, CPA3, CPN2, CPQ, CRIP1, CRYZ, CTSA, CTSC, CYP2B6, CYP2E1, CYP4F12, DCTPP1, DDOST, DIABLO, DIO1, DNAJC12, DNAJC22, DNAJC4, DNTTIP1, DPP4, DUSP19, DUSP28, DYNLL1, DYNLRB2, DYNLT1, DYRK4, EDEM2, EEF1B2, EIF2D, EIF3A, EIF4ENIF1, EIF5AL1, ELAC1, ELOC, EMC3, ENPP6, EOLA1, FAM181B, FAM185A, FAM3B, FANCF, FASTKD1, FASTKD5, FBXO2, FDPS, FDXACB1, FER1L5, FFAR2, FITM1, FOXRED2, FPGS, FUZ, FXYD2, GATA2, GDPD3, GGTLC2, GJC3, GLB1L, GLB1L2, GLI1, GLI2, GLI4, GPHRB, GPX1, GRAP, H2BC5, HERC5, HILPDA, HOXA3, HS6ST1, HYAL1, IDI1, IFIH1, IFT25, IGSF11, IGSF22, IL6R, INHBC, INTS10, IQCC, IQCK, IRAG2, IRX6, ISCA1, ITPA, KANSL2, KCTD18, KCTD21, KDELR1, KIF9, KNSTRN, KRTCAP2, KYNU, L3HYPDH, L3MBTL4, LACTB2, LAGE3, LAP3, LGALS3, LHX4, LMAN2, LOXL3, LRMDA, LRRIQ3, LRTOMT, LSM7, MAP1LC3B2, MAP2K3, MCRIP1, MED27, METTL17, METTL26, MFSD6L, MGME1, MGST1, MICAL2, MICU2, MITF, MLC1, MMAB, MPC2, MPG, MRPL1, MRPL17, MRPL18, MRPL51, MRPS18B, MRRF, MSL2, MTFP1, MTHFR, MTTP, MUC13, MYDGF, MYL4, MYORG, NAA10, NACA, NAGK, NAGLU, NANS, NARS2, NDUFS5, NECAP2, NEDD8, NFU1, NHP2, NME1, NME5, NOP10, NOXRED1, NPC2, NPLOC4, NPM3, NUTF2, OAZ1, OCIAD1, OCIAD2, OR52N4, OSGEP, OST4, OSTC, OVGP1, PACC1, PATZ1, PDCD5, PDE7A, PDZK1IP1, PEX7, PFDN1, PGK1, PHAF1, PHB2, PHF5A, PHKG2, PIERCE1, PIH1D1, PINK1, PKIG, PLAAT1, PLAAT4, PLK2, PLPBP, PLPP6, POC1A, POLD2, POLR2F, POMGNT1, POU2AF3, POU2F3, PPIAL4C, PPIB, PPP1R3C, PRDX4, PROC, PRPH2, PRRT1, PRSS36, PSAT1, PSENEN, PSMA6, PSMA7, PSMB3, PSMD13, PSTK, PYM1, QTGAL, RAB3IL1, RAB5IF, RAP2C, RASGRF1, RBBP8, RBM15B, RBP7, RBX1, REEP6, RENBP, RHBDL1, RHOC, RIBC1, RIMBP3, RIOK2, RMC1, RNASEH2C, RNF130, RNLS, ROMO1, RPN1, SAMD15, SCFD2, SCO1, SCPEP1, SDHAF3, SDK1, SDR39U1, SEC31A, SEC61B, SELENOK, SELENOW, SERPINB6, SERPINF2, SESN2, SFT2D3, SIGMAR1, SIRT5, SLC22A1, SLC25A33, SLC25A51, SLC26A6, SLC26A7, SLC35F2, SLC35H1, SLC38A6, SLC3A2, SLC5A4, SLC67A1, SLU7, SMIM29, SMPD1, SNRPA1, SNRPB, SNRPG, SNX22, SNX30, SPNS3, SS18L2, SSR4, ST6GALNAC4, STARD3, STIP1, STRA6, STRIP2, STX10, SUCNR1, SUSD3, SWSAP1, SYN2, SYT17, SZRD1, TAF13, TANGO6, TBL2, TCTA, TEKTIP1, TFAP4, TFCP2, TIGD5, TIGD6, TMEM132E, TMEM14A, TMEM150B, TMEM254, TMEM63A, TMEM70, TNFSF12-TNFSF13, TNXB, TOB2, TPD52L2, TPI1, TPRKB, TRAPPC2B, TRIM31, TRPC3, TSPAN10, TTC32, TTLL6, UFD1, UQCC1, UQCRFS1, VAT1, VPS51, VSTM4, WBP1, WDR93, WIPI1, YTHDF1, ZBED11, ZBTB24, ZBTB32, ZC3H7A, ZFAND2A, ZMYND12, ZNF114, ZNF16, ZNF396, ZNF438, ZNF622, ZNF689, ZSWIM7

Column: 41467_2017_2181_MOESM4_ESM.xlsx-normal_MoreSig_GF-KIRP
Caption: understand how coordinated gene expression is rewired from normal to tumor tissues. Supplementary Data **1**  Supplementary Data 1
Genes (457): AAMP, AASS, ABCD2, ABLIM3, ACAD10, ACOT1, ACOT7, ADAMTS2, ADCY4, AFAP1, AGFG2, AGPAT2, AHCYL2, AHSA1, AIFM1, AIMP2, AIP, ALB, ALK, AMOTL2, ANG, ANO3, ANXA11, AP1M1, APEX1, APH1A, APOBEC2, APTX, ARFIP2, ARPC4, ART5, ASPHD2, ATP13A4, ATP6V0A1, ATP6V1H, ATP8A1, ATRAID, ATXN7L1, AXL, B3GNT4, B4GALT4, B9D2, BCAM, BCHE, BCKDK, BCL7A, BIN1, BLVRA, BMPR1A, BOK, BOLA1, BPNT1, BRD3OS, BSCL2, C14orf93, C19orf12, C19orf44, C1orf198, C3orf38, C3orf62, CAMK2G, CARMIL1, CATIP, CCDC184, CCL14, CCT7, CD109, CDC25A, CDC42, CDK14, CDKN1B, CELF5, CETP, CHMP4A, CHRDL1, CHSY3, CLN6, CLPTM1, CLPTM1L, CLTCL1, CNRIP1, COL19A1, COPS7B, CPEB1, CPEB2, CPS1, CTDSP2, CTF1, CTSA, CUL1, CUX1, CYP27A1, CYP2C8, CYP2J2, CYP4F11, CYP4X1, CYREN, CYTL1, DCP2, DCTN3, DDX28, DDX31, DDX42, DENND1A, DENND2C, DENND5B, DGKE, DHRS13, DKK3, DLGAP2, DMKN, DNAAF10, DNAJC12, DNAJC14, DPEP1, DSEL, DSTYK, DYNLRB1, EBAG9, EBNA1BP2, ECE2, EFNA5, EGLN3, EID2B, EIF1B, EIF2B5, EIF4ENIF1, ELAPOR2, ELOVL4, ENAH, EPHX3, EPS8, EPS8L1, ERG28, ESRP1, EXOC3L4, FAH, FAM117A, FAM117B, FAM20C, FARSA, FASTKD5, FBXL16, FBXL22, FCGRT, FGD5, FGFR4, FITM1, FOLH1, FOXM1, FRAT2, FUNDC2, GCC1, GCLC, GDAP1L1, GEMIN8, GGT5, GGTLC2, GID8, GJB2, GLB1L2, GLI3, GLO1, GLUD1, GOPC, GPAT4, GPATCH4, GPHN, GPT2, GRB10, GRB7, H1-10, HDAC11, HES1, HMG20A, HMGB2, HOXD11, HSPA1L, HSPA4L, HSPA8, HYPK, IFRD1, IFT43, IGFBP4, IGSF9, IL6R, ILDR2, INKA2, IQSEC2, IQSEC3, ISCA1, ITFG2, JTB, JUP, KBTBD4, KCNV1, KCTD4, KDR, KIF21A, KIZ, KLC3, KLF4, KLHL9, KRCC1, L2HGDH, LAMA4, LCLAT1, LHX4, LIMCH1, LMO2, LPAR2, LRP1, LRRC43, LRRC66, LRTOMT, MACO1, MAGEE1, MAL2, MASP1, MAST2, MAST3, MBOAT1, MCFD2, MCRIP1, MDGA1, MED6, METTL18, METTL24, MFSD12, MFSD6L, MGAT3, MITF, MNMIP1, MOCS1, MPHOSPH10, MRPS17, MST1, MTCH1, MTMR4, MTPAP, MZT2B, NAGLU, NAXD, NENF, NFATC3, NFKB1, NHLRC1, NIBAN1, NLRP2, NOP14, NSMCE1, NSMF, NUAK2, NUCB1, NUCLEOLIN, NUTM2G, OAZ1, OAZ3, OBI1, OLFML3, OSBPL6, OSGIN1, P3H4, P4HA2, PAQR7, PAQR8, PATZ1, PAX9, PCIF1, PDCD7, PDE10A, PDE5A, PDIA3, PDZK1IP1, PEX12, PEX5, PFDN1, PFKFB3, PGAM1, PGM5, PHF6, PIERCE1, PKM, PKP2, PKP3, PLAAT3, PLAAT5, PLAG1, PLCXD3, PLEKHG6, PLOD1, PLPP6, PLPPR4, PNKD, POLD2, POLR2J2, POMGNT2, POP5, PORCN, POU2AF3, POU3F1, PPP1R16B, PPP1R36, PPP1R3D, PRMT5, PRNP, PROCR, PRPF38B, PRPH, PRR4, PRRT3, PRSS12, PRSS16, PSENEN, PSMB2, PSPH, PTH1R, PTPA, PTPRD, PUS3, PUS7L, PYCR3, RAB26, RAB3IL1, RABAC1, RARS2, RASGRF1, RASSF4, REEP6, RFNG, RGS9BP, RNASEH2C, RNF157, RSPH9, SAXO6, SCN8A, SCN9A, SELENOH, SEMA4F, SEMA5B, SENP8, SERPINF2, SESN2, SFTPD, SH2D4A, SH3PXD2B, SHBG, SHMT2, SIAH2, SIX5, SLC10A5, SLC12A6, SLC12A9, SLC26A6, SLC2A3, SLC2A5, SLC30A4, SLC31A2, SLC3A2, SLC44A2, SLC49A3, SLC67A1, SLC6A8, SLIT2, SMG8, SMPD1, SNRPN, SNX11, SNX8, SPAG5, SPATA9, SPG7, SPIDR, SPIN4, SPINT2, SPMIP4, SRI, SSH1, SSU72, ST18, ST3GAL1, STAP2, STARD3NL, STC2, STEAP4, STRA6, SUSD3, SYS1, TACSTD2, TANGO6, TARS2, TCEAL8, TCP11L2, TENM3, TFCP2, THAP1, THPO, TIRAP, TLCD1, TLK2, TMC4, TMEM109, TMEM150A, TMEM175, TMEM185A, TMEM252, TMEM254, TMEM79, TMX2, TNFRSF10D, TNK1, TNS1, TOMM34, TOMM7, TRAP1, TRAPPC2, TRIR, TRNP1, TSPAN14, TSPAN9, TTC9C, TTI2, TUB, TUBGCP2, TULP3, TXNIP, UBE3A, UBL7, UQCRFS1, VCF2, VNN1, VSIG10, VSTM4, WBP1, WDR53, WDR72, WDR77, XTBD1, ZC3H12D, ZCCHC9, ZFYVE19, ZMAT2, ZMYND12, ZNF232, ZNF250, ZNF415, ZNF44, ZNF497, ZNF511, ZNF57, ZNF575, ZNF623, ZNF691, ZNF695, ZNF816, ZNRF1, ZRSR2

Column: 41467_2017_2181_MOESM4_ESM.xlsx-normal_MoreSig_GF-LIHC
Caption: understand how coordinated gene expression is rewired from normal to tumor tissues. Supplementary Data **1**  Supplementary Data 1
Genes (377): AARSD1, ACAT1, ACBD6, ACSBG1, ACVR2A, AIFM3, AKR7A3, AKT1S1, ALG5, ANKRD34A, ANKRD55, APOC1, APOC2, APOC4, APOM, APTX, AQP4, ARL6IP4, ART5, ATF7IP2, ATOX1, ATP5F1E, ATRAID, AXIN2, AZGP1, B9D2, BACC1, BAG1, BBS4, BCAM, BCL7C, BEX3, BGLAP, BIN3, BLMH, BORA, BRK1, BTBD16, BUD31, C12orf43, C14orf119, C15orf40, C19orf73, C1QTNF12, C2, C2orf76, C3, C6orf52, C6orf62, CABP7, CAMK2N1, CCDC12, CCDC121, CCDC163, CD302, CD63, CDC26, CDK19, CENPV, CEP19, CFAP36, CFAP90, CHCHD7, CHTOP, CIAO2B, CIB1, CKB, CLDND2, CLRN3, CMC2, CMYA5, CNIH2, CNIH4, COPRS, COPS9, COPZ2, COQ9, CORT, COX7A1, CPAMD8, CSNK2A2, CUEDC2, CUTC, CZIB, DAD1, DCP2, DCTN3, DCTPP1, DGCR6, DHRSX, DNAJB2, DNAJC12, DNAJC17, DNAJC8, DNTTIP1, DPCD, DRG2, DUSP12, EBF4, ECE2, EIF3K, EIF4EBP1, EIF4EBP3, ELP5, EMG1, EXOSC2, EXOSC7, FAM217B, FAM229B, FAM89B, FBXL12, FBXO4, FGF12, FGFBP3, FGL1, FIS1, FRG1, FTH1, FUOM, FXYD1, GAR1, GCHFR, GFER, GGH, GOLPH3L, GPRASP1, GSPT2, GSTO1, GTF2A2, GTF2F1, GTF2IRD2, GUSB, H2AC20, HAMP, HDDC2, HDHD5, HINT1, HMGB1, HOMEZ, HOXB3, HP, HPRT1, HSBP1, HSD17B10, HSPE1, HYLS1, IER2, IFT27, IGFBP2, IL13RA1, IL1RN, ILKAP, INTS15, ITGAE, ITGB1BP2, ITIH4, ITPA, JAGN1, JTB, KANSL1L, KATNAL2, KCTD7, KIAA0319, KIF25, KLHDC1, KRT10, LAMTOR4, LAMTOR5, LDHA, LDLRAD2, LENG1, LRP2, LSM3, LSM6, LYRM4, LYSET, MAD1L1, MAGEH1, MAGOH, MAP10, MAPKAPK5, MASP2, MCRIP1, MDP1, MED19, METTL23, MGST2, MICOS13, MIIP, MLLT10, MPC1, MPDU1, MPST, MREG, MRPL11, MRPL33, MRPL40, MRPL46, MRPS14, MRPS16, MSRB1, MT1X, MT2A, MYG1, MYL6, MYOM2, NARF, NAT9, NDUFAF2, NDUFB8, NFIL3, NFU1, NLE1, NNMT, NOP10, NOXRED1, NR2C2AP, NRN1L, NSMCE1, NT5C, NUBP1, NUDCD2, NUDT17, NUP88, OST4, OSTC, OVCA2, OXSM, P4HA1, PACSIN3, PARK7, PC, PCCA, PCGF1, PDE2A, PFDN4, PHB2, PIH1D1, PIN4, PKIG, PLAC9, PLRG1, PMF1, PMM1, POLD4, POLE4, POLR2F, POLR2H, POP5, PPIE, PPP1R3D, PSMA7, PSMD13, PSMG3, PTMS, PYM1, RAB13, RAB40B, RAMP1, RARRES2, RBKS, RBMX2, RDH12, RGMA, RNASE4, RNASEH2C, RNASEK, RNF13, RNF181, RNF25, RNF32, RNF5, RPAIN, RPS6KB2, RTN3, S100A13, SALL2, SAMD5, SCAI, SCAND3, SCNM1, SDHAF1, SDHAF2, SEC61A2, SEC61B, SEC61G, SELENOH, SERGEF, SERP1, SERPINA1, SIAE, SIM2, SLC13A5, SLC24A1, SLC25A26, SLC25A4, SLC60A1, SLC8B1, SMDT1, SMIM1, SMIM29, SMIM7, SNF8, SNRPB2, SNRPC, SNRPD3, SNRPG, SNRPN, SNU13, SNX33, SPAG7, SPEF2, SPIN2B, SPR, SPRYD7, SRPX, SRRM5, SS18L2, SSR4, ST3GAL4, ST6GALNAC6, STK36, STXBP6, SVBP, SYNGR1, TDRD6, TFPT, TFR2, THADA, THOC6, THYN1, TIMM50, TIMM8B, TMA7, TMED8, TMEM126A, TMEM18, TMEM39B, TOMM6, TOMM7, TPRG1, TRAPPC2L, TRIAP1, TRMT112, TRPT1, TST, TSTD1, TTC32, TUBB4A, TXNDC17, UBL5, UBTD1, UFC1, UFD1, UQCC2, UQCC6, UQCRB, URM1, USE1, VCF2, WDR53, WDR83, YJU2, ZBED11, ZNF214, ZNF25, ZNF32, ZNF33B, ZNF396, ZNF425, ZNF530, ZNF600, ZNF630, ZNF662, ZNF69, ZNF816, ZSWIM7
